Gene lists read by software from the paper's tables and supplementary files (Rummagene). Names were converted to human gene symbols, whatever the organism studied; row order is not kept.

Genes (394): ABCA1 ABCA6 ABHD6 ABI2 ACP3 ACP5 ADAM28 ADAMDEC1 ADAMTS10 ADAR ADGRL2 ADRB3 AGRN ALDH3A2 ALOX5AP ANKMY2 APOBEC3A APOBEC3B APOBEC3G APOBEC3H APOL2 ARHGAP18 ARHGEF11 ARMCX1 ATF3 ATP6V1A AZI2 B4GALT4 BACE2 BAK1 BARD1 BATF3 BCL2L14 BDKRB2 BEX4 BST2 BSX C1QTNF6 C3AR1 C5AR2 CABP5 CADM1 CALHM6 CALR3 CASP4 CASP5 CATSPERZ CCDC136 CCDC34 CCL2 CCL8 CCR1 CCR3 CCRL2 CD163L1 CD164 CD177 CD200R1 CD300A CD5L CD68 CD9 CDC42SE1 CDHR2 CDKN2B CDKN2D CEBPE CENPP CEP43 CETP CH25H CHD7 CHODL CHSY1 CMPK2 CMTR1 CNP COCH CORO2A CPEB3 CPNE4 CSGALNACT1 CSRNP1 CTSK CXCR1 CXCR2 CYTH4 DBF4B DBN1 DCBLD1 DDX3X DDX60 DHX58 DNPEP DTX3L DYNC2H1 DYNLT1 DYRK2 EEF1G EGF EHBP1L1 EIF2AK2 EPSTI1 EPX ERAP2 ERP29 ETV7 F5 FAM184A FAM219A FAM47E FAM53C FBXO6 FCGR1A FCGR2A FCGR2B FCRL2 FGL2 FHAD1 FMR1 FNDC11 FPR1 FPR2 GADD45B GBP2 GCH1 GGH GLOD5 GLRX GLS2 GLUL GM2A GNB1 GNGT2 GNS GPATCH4 GPC1 GPR61 GPR84 GPR88 GPRC5B GSDMB GSG1 GSTA4 GTPBP2 H3-3B HAS1 HEBP1 HELZ2 HERC5 HES4 HFE HIRA HMOX1 HOOK3 HSH2D ICA1L IDO1 IDO2 IFI16 IFI27 IFI35 IFI44 IFI6 IFIH1 IFIT3 IFITM1 IL15RA IL1RN IL23A IL27 IPO5 IQCF6 IQSEC2 IRF2BPL IRF5 IRF7 ISG15 ISG20 JUP KCNJ2 KCNMA1 KCNMB4 KIT KLHDC7B LDLRAD3 LGALS3BP LGALS8 LGALS9 LIF LILRA6 LITAF LRG1 LRRC75B LRRC8B LRRK1 LSM2 LTBR LY6E LYN MAPK14 MARCO MBOAT2 MCL1 MED17 MILR1 MLLT11 MOB3C MOCOS MOV10 MPP1 MPZL1 MRPL40 MRTFA MS4A4A MSR1 MT1X MT2A MX1 MX2 MXRA7 MYB MYD88 MYO7B NADK NAGK NANS NCOA7 NOD2 NOP53 NOXA1 NTNG1 OAS1 OAS2 OAS3 OASL OGFR OLIG2 P2RY6 PAQR8 PARP10 PARP11 PARP12 PARP14 PARP15 PARP9 PAXBP1 PEAK1 PFKFB3 PGAP2 PHF11 PID1 PIK3AP1 PLA2G4C PLAAT2 PLAAT4 PLS3 PLSCR1 PML PNOC PNPT1 PODXL POR PPM1J PPP1R3B PRKCG PSMB8 PTGDR2 PTX3 RAB8A RABGAP1L RACK1 RALB RBCK1 RBM43 RGCC RGS10 RHBDF2 RHOBTB1 RIGI RIN2 RNF135 RNF170 RNF175 RPL10A RPL18 RPL22 RPL23 RPL3 RPL35 RPL35A RPS13 RPS18 RPS21 RPS25 RPS26 RPS27A RPS4X RPS6KC1 RSAD2 RSPH9 RTP4 RUFY4 RXRA SAMD4A SASH1 SBF2 SBNO2 SCAI SCARB2 SCIMP SCIN SCLT1 SDC3 SECTM1 SERPINB1 SERPING1 SFT2D2 SHB SIGLEC1 SIGLEC14 SLAMF9 SLC12A2 SLC18B1 SLC1A3 SLC25A6 SLC26A8 SLC2A5 SLC37A2 SLC38A5 SLC47A1 SLC66A2 SLC7A3 SLFN5 SMU1 SOCS1 SP100 SPATA7 SPATS2L SRPK2 ST3GAL4 STARD4 STBD1 STMN1 STX16 STX3 SYNE2 SYNGR1 TANK TBC1D8 TCIRG1 TDRD7 TENT5A TESMIN TEX2 TEX261 TFDP1 THBD TIPARP TLR3 TMEM140 TMEM171 TMEM273 TMEM60 TMEM62 TNFSF10 TNFSF8 TOR1AIP1 TOR1B TPCN1 TRAFD1 TREM1 TREX1 TRIM5 TRPM8 TSGA13 TXNRD1 UBE2L6 UNC93B1 USH1C USP18 USP25 VSIG10L VSTM1 WIF1 XAF1 XRN1 ZBP1 ZBTB7B ZC3HAV1 ZCCHC2 ZDHHC3 ZKSCAN2 ZNF165
Column: 41541_2026_1492_MOESM6_ESM.xlsx-Suppl_Data_5_Comb__DEGs_int-GeneID

Paper: PMC13212880
